Paper: PMC3684347
Gene lists read by software from the paper's tables and supplementary files (Rummagene). Names were converted to human gene symbols, whatever the organism studied; row order is not kept.

Column: mjhid-5-1-e2013042.nxml--Antibody
Caption: gated blasts were positive for CD34 (Figure 1). Flow cytometry result is shown in **table 1**  Flowcytometric result of peripheral blood sample, Gating strategy-SSC Vs CD45, Beckman Coulter FC 500, Events-50000CD34CD13CD33CD45HLA-DRCD117CD4CD19CD10CD15CD7CD3CD8Anti cMPOCD14CD11ccCD79acCD3
Genes (12): ANPEP CD14 CD19 CD33 CD34 CD4 CD7 CD8A FUT4 KIT MME PTPRC
